Paper: PMC5814017
Gene lists read by software from the paper's tables and supplementary files (Rummagene). Names were converted to human gene symbols, whatever the organism studied; row order is not kept.

Column: pone.0192925.s001.xlsx-PCR_product_quantification-Unnamed_6
Caption: Raw data of all figures in this paper.(XLSX)  Click here for additional data file
Genes (5): ARSD, GFAP, GAPDH, TNF, MAP2
